Paper: PMC7590703
Source: Rummagene, which extracts columns of genes from supplementary tables. Genes are given as human symbols even where the study used another organism, and not in the table's order.

Column: 13287_2020_Article_1964.nxml--Mutated_gene
Caption: then, HSCT has been the standard care for SCID patients with great survival rates [60–6**2**]  Overview of current available clinical trials for different PIDsGATA2WASIL2RGBusulfan 6 mg/kgADABusulfan 4 mg/kg
Genes (16): PIK3CD, RTEL1, IRF8, GATA2, PRF1, STX11, GINS1, LYST, ADA, WAS, PIK3R1, CYBB, IL2RG, MCM4, RAB27A, FCGR3A
